Gene lists read by software from the paper's tables and supplementary files (Rummagene). Names were converted to human gene symbols, whatever the organism studied; row order is not kept.

Genes (24): A1CF, ACACA, CCDC74A, CSGALNACT1, DOP1A, DROSHA, GOLGA4, LRRC74A, LVRN, MYEF2, MYH6, OR4K5, PAF1, PKIG, RDH12, RHOQ, SKP2, TENM4, TIE1, TTN, ZC3H14, ZFP30, ZNF575, ZNF729
Column: 12859_2020_Article_3767.nxml--GENE
Caption: Tables 4 and **5**  Selected variants for BRCA in case of using \documentclass[12pt]{minimal} \usepackage{amsmath} \usepackage{wasysym} \usepackage{amsfonts} \usepackage{amssymb} \usepackage{amsbsy} \usepackage{mathrsfs} \usepackage{upgreek} \setlength{\oddsidemargin}{-69pt} \begin{document}$$\hbox {DCFS-}D_2$$\end{document}DCFS-D2 at \documentclass[12pt]{minimal} \usepackage{amsmath} \usepackage{wasysym} \usepackage{amsfonts} \usepackage{amssymb} \usepackage{amsbsy} \usepackage{mathrsfs} \usepackage{upgreek} \setlength{\oddsidemargin}{-69pt} \begin{document}$$D_1 = 50$$\end{document}D1=50TIE1RHOQCCDC74ATTNGOLGA4LVRNSKP2DROSHAADGRF2DOPEY1CSGALNACT1A1CFTENM4OR4K5MYH6ZC3H14RDH12LRRC74AMYEF2ACACAZNF729ZFP30ZNF575PAF1PKIG

Paper: PMC7596964
